Paper: PMC8805254
Gene lists read by software from the paper's tables and supplementary files (Rummagene). Names were converted to human gene symbols, whatever the organism studied; row order is not kept.

Column: 12916_2022_2245_MOESM2_ESM.docx-0-ACVR2A
Caption: gene aberrations including alterations in the driver genes (EGFR, ALK, ROS1, MET, BRAF, RET, HER**2**)  Additional file 2: Table S1-S4., Figure S1-S7. Table S1. List of genes in the 3DMed 150-gene panel. Table S2. HER2 mutations identified at baseline. Table S3. Clinical response to pyrotinib according to different HER2 mutation types. Table S4. The detected molecular alterations at baseline and progression. Fig. S1. HER2 mutational map at baseline. Green: receptor L domain; red: furin-like cysteine rich region; blue: growth factor receptor domain IV; yellow: protein tyrosine kinase. Fig. S2. Survival curves of pyrotinib treated HER2-mutated NSCLC patients according to baseline characteristics. (A, B) progression-free survival (PFS) and overall survival (OS) according to the ECOG performance status. PS represents ECOG performance score. (C, D) PFS and OS of pyrotinib treated patients with or without brain metastasis. mPFS, median progression-free survival; mOS, median overall survival; HR, hazard ratio; 95%CI, 95% confidence interval. Fig. S3 Objective response rate in pre-specific subgroups. Fig. S4 Survival curves of NSCLC patients treated with pyrotinib according to previous treatment. (A, B) progression-free survival (PFS) and overall survival (OS) according to the treatment lines of pyrotinib. (C, D) PFS and OS of patients according to the prior exposures to afatinib. mPFS, median progression-free survival; mOS, median overall survival; HR, hazard ratio; 95%CI, 95% confidence interval. Fig. S5 Survival curves of pyrotinib treated NSCLC patients with different HER2 mutation. mPFS, median progression-free survival; mOS, median overall survival; HR, hazard ratio; 95%CI, 95% confidence interval. Fig. S6 Survival curves of pyrotinib treated HER2-mutated NSCLC patients according to molecular characteristics. (A, B) progression-free survival and overall survival according to HER2 amplification. (C, D) PFS and OS of pyrotinib treated patients according to the occurrence of co-mutations in other driver genes. mPFS, median progression-free survival; mOS, median overall survival; HR, hazard ratio; 95%CI, 95% confidence interval. Fig. S7 Pyrotinib resistance in a patient with HER2 and EGFR amplification. CT scans were performed at baseline (2 weeks before starting pyrotinib), best response (2 months after starting pyrotinib) and disease progression (7 months after starting pyrotinib), respectively. Mm, millimeter
Genes (14): AKT1, AKT2, ALK, APC, AR, ARAF, ARID1A, ARID2, ATM, ATR, AXIN1, BARD1, BCL2L11, BIRC5

Column: 12916_2022_2245_MOESM2_ESM.docx-0-BRAF
Genes (14): BRCA1, BRCA2, BRIP1, CBL, CCND1, CCND2, CCNE1, CD274, CDH1, CDK12, CDK4, CDK6, CDKN1B, CDKN2A

Column: 12916_2022_2245_MOESM2_ESM.docx-0-CHEK1
Genes (14): CHEK2, CREBBP, CRKL, CTNNB1, CYP2C19, CYP2D6, DDR2, DPYD, EGFR, EMSY, EP300, EPHB1, ERBB2, ERBB3

Column: 12916_2022_2245_MOESM2_ESM.docx-0-ERBB4
Genes (14): ERRFI1, ESR1, EZH2, FAM135B, FAT1, FBXW7, FGF19, FGFR1, FGFR2, FGFR3, FLT1, FLT3, FLT4, GATA3

Column: 12916_2022_2245_MOESM2_ESM.docx-0-GLI3
Genes (14): GNA11, GNAQ, GNAS, HNF1A, HRAS, IDH1, IDH2, IRS2, JAK2, JAK3, KDR, KEAP1, KIT, KMT2A

Column: 12916_2022_2245_MOESM2_ESM.docx-0-KRAS
Genes (14): LRP1B, MAP2K1, MAP2K2, MAP2K4, MAP3K1, MCL1, MET, MLH1, MRE11, MSH2, MSH6, MTOR, MYC, MYCL

Column: 12916_2022_2245_MOESM2_ESM.docx-0-MYCN
Genes (14): NF1, NFE2L2, NKX2-1, NOTCH1, NOTCH2, NOTCH3, NRAS, NRG1, NRG3, NTRK1, NTRK2, NTRK3, PALB2, PDCD1LG2

Column: 12916_2022_2245_MOESM2_ESM.docx-0-PDGFRA
Genes (14): PDGFRB, PIK3CA, PIK3R1, PREX2, PTCH1, PTEN, PTK2, PTPN11, RAD50, RAF1, RB1, RBM10, RET, RICTOR

Column: 12916_2022_2245_MOESM2_ESM.docx-0-RIT1
Genes (14): RNF43, ROS1, RUNX1T1, SETD2, SLIT2, SMAD2, SMAD3, SMAD4, SMARCA2, SMARCA4, SMO, SOX2, SPEN, SPTA1

Column: 12916_2022_2245_MOESM2_ESM.docx-0-SRC
Genes (14): STK11, TBX3, TCF7L2, TERT, TGFBR2, TP53, TPMT, TSC1, TSC2, UGT1A1, VEGFA, VHL, ZNF217, ZNF703
